Source: Rummagene, which extracts columns of genes from supplementary tables. Genes are given as human symbols even where the study used another organism, and not in the table's order.

Genes (18): ABCA1 APOB APOC1 CETP FEN1 GCKR HMGCR HSD11B1 LDLR LIPC LIPG LPA LPL MLXIPL SUGP1 TCF7L2 TRIB1 ZPR1
Column: v1.xml-Table_3-Gene

Paper: PMC3926135
